Gene lists read by software from the paper's tables and supplementary files (Rummagene). Names were converted to human gene symbols, whatever the organism studied; row order is not kept.

Genes (58): ABL2, ARID1A, ARID1B, ARID2, ATR, B2M, BRCA2, CDH23, COL5A2, CRLF2, DDX5, EPHA3, EPHA5, EPHB6, FAT2, FCGR2B, FGF3, FGFR2, FGFR3, FLT4, FUBP1, GABRA6, GRM3, IKZF1, IL7R, IRF6, KDM6A, KDR, KMT2A, KRAS, LRP1B, MNX1, MS4A1, MSH6, MUTYH, NOTCH2, NTHL1, NTRK2, NTRK3, PGR, PLCG1, POLE, PREX2, PTCH2, RAD50, RARA, RB1, RBM10, ROBO2, ROBO3, SERPINB3, SETBP1, SOX9, TBX3, TERT, TNFAIP3, TP53, TP73
Column: supporting_information_bbae677.docx-1-Gene

Genes (96): ALK, AMER1, ARID1A, ARID1B, ARID2, ATP2B3, ATR, ATRX, AXIN2, AXL, B2M, BCL11B, BMPR1A, BMPR2, BRAF, BRCA2, BRD2, BRD4, CASP8, CIC, CSNK1A1, CTNNB1, CYP2D6, DDR1, DICER1, DNMT3A, EGFR, EME2, EP300, EPAS1, EPHA1, EPHA5, EPHB1, EPHB2, EPHB6, ERBB4, ERCC5, EZH2, FAT1, FAT2, FBXW7, FCRL4, FGFR3, FGFR4, FLCN, FLT1, FLT3, FLT4, FOXP1, FUBP1, GRIN2A, HSP90AB1, IFNGR1, IL7R, JAK2, JUN, KDM5C, KEAP1, KMT2C, MED12, MET, MLH1, MSH3, MSH6, MYD88, NBN, NCOR1, NOTCH1, NOTCH2, NOTCH3, NOTCH4, NSD3, PALB2, PBRM1, PDGFRB, PIK3R1, PTEN, RAD50, RET, ROBO3, RPTOR, SERPINB4, SETDB1, SMAD4, STAT1, TAF1, TBX3, TCL1A, TERT, TOP2A, TP53, TP73, TSHR, XPO1, ZBTB16, ZFHX3
Column: supporting_information_bbae677.docx-4-Gene

Paper: PMC11684894
